Paper: PMC5182131
Source: Rummagene, which extracts columns of genes from supplementary tables. Genes are given as human symbols even where the study used another organism, and not in the table's order.

Column: v1.xml-Table_1-TLR
Genes (8): TLR10 TLR2 TLR3 TLR4 TLR5 TLR7 TLR8 TLR9

Column: v1.xml-Table_2-TLR
Genes (7): TLR10 TLR3 TLR4 TLR5 TLR7 TLR8 TLR9
